Paper: PMC9822106 (part 24 of 178)
Source: Rummagene, which extracts columns of genes from supplementary tables. Genes are given as human symbols even where the study used another organism, and not in the table's order.

Column: pcbi.1010761.s009.xlsx-Endo_GEMs-V2560
Genes (26): ZNF775, S100PBP, FUOM, C2CD4B, FBXO34, SYK, ERCC6L2, TUBB2B, COL6A1, STX16, RPP21, CCDC50, ANAPC1, ZRSR2, NPEPL1, ZNF654, CLASP1, NADSYN1, HERC6, FDCSP, STK38, SATB1, ZNF879, NUP50, RIN3, CITED2

Column: pcbi.1010761.s009.xlsx-Endo_GEMs-V2561
Genes (26): MTMR3, CES4A, P4HA1, FOSL2, ACAD8, HIPK2, ERCC5, BLOC1S6, ZNF654, ADGRF5, TSHZ1, STK39, SEC24A, ZNF764, PKN2, RAB3D, HOOK3, ANKRD27, C6orf136, MXI1, MARCKSL1, THSD1, IFIT5, ZNF77, NIN, RIC8B

Column: pcbi.1010761.s009.xlsx-Endo_GEMs-V2562
Genes (26): ZNF544, SMCO4, PRDX1, PRKAG2, ZMYM5, TNFSF14, RELCH, DMXL1, HERC1, RAMP2, WWC3, OAF, QSOX1, THAP2, ANO9, SEC23A, GZF1, RIPK3, ASXL1, PPP1R14B, PHF12, KLHL24, CCR7, BCLAF3, TMEM255B, ZNF236

Column: pcbi.1010761.s009.xlsx-Endo_GEMs-V2563
Genes (26): MTA2, CYB561D2, ABL2, ABR, ITM2C, FKBP15, RABGEF1, HSPA6, TMOD2, SYS1, DCLRE1C, MAP3K11, L3MBTL4, DAAM1, ATXN1, TRIM25, TNFRSF25, TBP, OTULIN, LAPTM4A, FBN1, TOP2B, SPOP, CREM, ATP5MGL, ZNF641

Column: pcbi.1010761.s009.xlsx-Endo_GEMs-V2564
Genes (26): DCTN4, PCED1A, SP140L, TFPI, RHPN1, ZBTB7B, GASK1B, TRAF6, BLTP3A, WDFY1, PPP1R3E, METTL8, TMEM154, LYSMD3, FBXW7, ZNF568, CFL2, MFGE8, ENG, EDNRB, GPANK1, PRMT7, DGCR8, ASPSCR1, RBBP5, SPP1

Column: pcbi.1010761.s009.xlsx-Endo_GEMs-V2565
Genes (27): SPEN, RNF38, TXN, KIF22, ORC4, NR2C2, SOS1, PLXNA3, ESYT2, TNIP3, CDCA7, EDRF1, TMUB2, TMEM80, IL1RAP, CCDC126, CLEC4A, PAXBP1, ESF1, DUSP16, RFX7, MBTPS1, OLFML2B, CD300C, CREB5, RNF141, CAPN10

Column: pcbi.1010761.s009.xlsx-Endo_GEMs-V2566
Genes (26): SUSD6, TCOF1, ZBTB48, FBXL4, UPP1, SLC49A3, SLC26A11, CRKL, ATF7IP, SAXO6, KIAA0586, PFKFB3, SELENOM, ABI3, VRK3, GNL3L, CPD, STRIP1, LZTR1, FOS, FAM221A, ZFX, ATP7A, SEC31B, DAGLB, PMP22

Column: pcbi.1010761.s009.xlsx-Endo_GEMs-V2567
Genes (27): MNT, HDIP1, HHEX, BEX3, NXPE3, ARHGEF15, CTSB, ZFYVE16, ATR, CPPED1, KIF21B, GIMAP8, ENG, ETV1, SYNE2, NDRG2, NR2C1, NRAS, FBXL20, AJM1, CLDN11, CEP128, GTF2H2, PXDN, CCNK, RRN3, DNAJC16

Column: pcbi.1010761.s009.xlsx-Endo_GEMs-V2568
Genes (26): MIGA2, ASCC3, AOPEP, SWT1, CXXC1, YTHDC2, PI3, CLEC2D, CHIC1, HSPB1, ARHGAP17, ABCB10, ZNF668, KCTD20, ZNF440, N4BP2, FEM1B, ARHGEF15, ZNF740, MCRIP2, SLC37A3, KDM2B, PPWD1, RAB3GAP2, JAM2, SPARC

Column: pcbi.1010761.s009.xlsx-Endo_GEMs-V2569
Genes (25): SEC16A, SGTB, CALD1, CCNB1, NLK, PILRB, LDB2, SHISA2, C20orf204, SCYL2, ABCA7, DNAAF2, IGFBP5, ADAM15, KLHDC4, ZKSCAN2, C11orf71, AKT2, ANTXR2, ZKSCAN3, AGAP6, SGIP1, ZNF559, TM6SF1, PF4

Column: pcbi.1010761.s009.xlsx-Endo_GEMs-V2570
Genes (25): RBM14, LAMB3, RNF138, WHAMM, STN1, SPRR2A, MAP3K11, PLEKHF2, RAD9A, TMEM91, ZCCHC24, KHDC4, SPHK1, ZNF562, PTX3, USP12, CPAMD8, COX18, NEK7, VAV1, FBXO42, CNST, SLK, AKAP7, IFI27

Column: pcbi.1010761.s009.xlsx-Endo_GEMs-V2571
Genes (22): MTFP1, BRAF, LTBP4, ELAPOR1, RAB5B, HPS1, GIMAP8, PDLIM5, NSUN6, SPIDR, EPS8, EDEM1, ARID4A, NIPAL3, ZBTB16, CPSF2, IKZF5, CTHRC1, NTNG2, FBXO32, TARS3, FASTKD5

Column: pcbi.1010761.s009.xlsx-Endo_GEMs-V2572
Genes (25): EMP1, SLC30A1, VPS18, ZFHX3, COP1, ZBTB10, MYC, AHNAK2, TNXB, PDS5B, INAFM1, MARCKSL1, MAP1B, TAF1C, MAP3K14, EFNA1, ZBTB14, DGKH, EFHC1, MYH11, PDGFA, TBC1D4, LTN1, ZNF770, FOXK2

Column: pcbi.1010761.s009.xlsx-Endo_GEMs-V2573
Genes (28): ATG13, RAD54L2, ATF5, AKAP7, ZNF420, CAV1, FABP4, ST3GAL1, CHD8, PTPRN2, SCAF4, PTCD3, PLCXD1, CDH5, GOLGA4, IKZF4, ARHGAP35, SLC35A1, SLC25A40, CKAP2, MTF1, KIAA0040, SEC24D, UGCG, SMAD7, CD40, PCDH17, ZNF544

Column: pcbi.1010761.s009.xlsx-Endo_GEMs-V2574
Genes (28): TXN, NPPC, HSPB8, DOP1B, PPP1R12B, APBA2, FURIN, PER1, LEMD3, ITFG2, NBAS, DGKQ, IL11, SCN1B, LYAR, UTY, CLDN15, NEDD1, CAPN10, ZNRF1, ZBTB18, SNAPC4, TMEM135, GTPBP2, TRRAP, TCIM, DYNC2I1, CPNE2

Column: pcbi.1010761.s009.xlsx-Endo_GEMs-V2575
Genes (28): MOB1B, DHX40, TNK2, CIDEB, ABCC10, FGF7, TIPE1, ZNF181, CXCL8, PHF6, VILL, ARHGAP25, COL6A2, SULT1C4, DNAJB4, STARD4, SHC1, ITM2A, SLC25A38, TANGO2, MAGEH1, ZNF445, CXCL14, CCDC80, DENND4C, KLHL9, EGFL6, KLHL25

Column: pcbi.1010761.s009.xlsx-Endo_GEMs-V2576
Genes (27): TMCO6, PRXL2A, PTHLH, SPSB2, SMCR8, OSBPL5, ZNF880, NOTCH4, WWTR1, NEMP2, PTPRE, NPPC, INAFM1, GAB1, RGS2, DHX37, GRK5, FAM43A, RSAD1, PER1, AGA, ATXN1L, CD81, MAP4K4, ICA1L, NUP98, GON4L

Column: pcbi.1010761.s009.xlsx-Endo_GEMs-V2577
Genes (26): SP1, RASA2, BCLAF3, GALNT10, GADD45G, PCDH1, LAMP3, ANKHD1, RNF4, JARID2, SLC43A1, HEXIM1, POMC, KLHL2, GTPBP1, GIGYF1, MFAP2, TSPYL4, ADPRH, AVL9, PTPRG, CD55, GPALPP1, RNF103, XBP1, HIC2

Column: pcbi.1010761.s009.xlsx-Endo_GEMs-V2578
Genes (26): DDHD2, VPS54, SLC7A6, GPALPP1, HDAC7, SPATA6, RAB30, SP3, TRIM5, SLC4A8, HECA, LRRC8C, KPNA5, MAP1LC3A, RPRD2, IFRD1, CAPG, ZNF16, KLHL3, SLC17A5, LRRC8D, NFKBID, GRHL1, REXO1, TSLIG3C, CAMK1

Column: pcbi.1010761.s009.xlsx-Endo_GEMs-V2579
Genes (26): RUFY2, AKT2, ADAMTS9, XPO6, ST6GALNAC3, TRIB2, NFE2L3, ZHX2, SYNJ1, RFX2, ZCCHC8, SEC23A, SUN1, LIX1L, POGZ, SNX30, LMOD3, ZNF600, FLT1, UBE3D, ZNF439, PPP2R2B, NMB, GTF2H2, SORBS2, FBXO33

Column: pcbi.1010761.s009.xlsx-Endo_GEMs-V2580
Genes (26): GBP1, GALC, CCN1, TIGIT, ZNF44, SYNJ1, CDA, IRAK2, MEI1, RXRB, CMTM8, OSBPL11, PCYT2, PASK, POLR2J2, SERPINB4, COQ10A, POLR3A, PDK4, SYT11, C2, KLF2, CPNE2, POLG, AKNA, QPCT

Column: pcbi.1010761.s009.xlsx-Endo_GEMs-V2581
Genes (26): CYB561D2, SOCS3, COG8, RCBTB2, PRKX, PDGFA, CHMP7, ZNF331, LRRC28, ADAMTS9, SRGAP2B, HK2, ABCA4, CBLB, IVL, NBN, ATP6V1A, CORO7, ITFG1, MSL1, STRN, HYCC2, ZNF180, TCN2, CCDC136, ZNF527

Column: pcbi.1010761.s009.xlsx-Endo_GEMs-V2582
Genes (28): PHF3, DUS2, LPAR6, DLL4, ACAA2, IREB2, TMEM65, RAP2C, CTTN, SUPV3L1, NAIF1, ANKRD36C, PANK4, SFR1, TMCC1, MDK, TRMT2B, CHUK, TMED8, MFSD11, POLR3E, XIAP, BROX, SEMA4A, RPGR, DDI2, GEMIN7, ZBTB37

Column: pcbi.1010761.s009.xlsx-Endo_GEMs-V2583
Genes (27): CORO1C, CLASRP, WASHC4, ZNF880, PRKAG2, ECD, ZNF76, RAB3D, MAML1, PGBD2, ATG2B, CSTB, MBD2, ZNF282, SPOCK2, PRPS1, PHF12, FCHSD2, BLVRB, PPIC, ZBED2, HMGB2, TASOR2, OTUD5, MAP1A, STC2, ORC4

Column: pcbi.1010761.s009.xlsx-Endo_GEMs-V2584
Genes (28): PALMD, LIG4, HPSE, FASTKD5, VCL, CEBPD, TRAK2, PLPP1, LMTK1, KDM4B, CCDC142, BHLHE40, SPRY1, CTC1, GRAMD4, PPM1A, EAF1, SPARC, B3GALT4, RALGAPA1, VPS13C, SLC35E1, ZBTB38, XPNPEP3, SLC25A35, RIMKLB, CRTC1, GK5

Column: pcbi.1010761.s009.xlsx-Endo_GEMs-V2585
Genes (28): MTMR1, CHFR, WDR5B, CA5B, EHMT2, F2R, CGRRF1, ATP2B1, ZNF506, ICA1, CLEC16A, SH3TC1, MTMR11, RHOBTB3, NLK, ATP6V1A, PANK4, SF3A2, ATF7IP2, ALPK1, DUSP6, YJU2B, BACE2, ZNF638, MTO1, STYX, FAM174B, SOD2

Column: pcbi.1010761.s009.xlsx-Endo_GEMs-V2586
Genes (29): U2AF1, MLYCD, ZNF669, NDRG2, R3HDM2, CD74, MTMR6, CEACAM1, RDH13, MBOAT7, SPIN2B, MYLK, CKAP2, XPO7, ARSD, AFF1, CSNK1G3, EBI3, FHIT, KIR2DL4, GLMN, DNAAF2, GTPBP2, CCNT1, CDKN2C, NAIF1, SPTBN1, TMEM41B, APOC1

Column: pcbi.1010761.s009.xlsx-Endo_GEMs-V2587
Genes (27): DPY19L3, PRKACB, ZDHHC6, CDKAL1, SEMA6B, ZNF217, ZNF776, SLC6A6, ZNF682, DDHD2, IST1, MRPL10, TMEM176B, SLC2A3, MBTPS1, ZSCAN12, AP5Z1, KLF7, NXPE3, PACS1, APBB1, HK3, MED26, FLT4, AKAP5, AKT2, NIBAN1

Column: pcbi.1010761.s009.xlsx-Endo_GEMs-V2588
Genes (26): EXOC4, PDGFRL, REXO1, TAF3, IL6R, SHISA2, MROH1, CTDP1, RIN2, IGFBP7, USP9Y, DNASE1L3, TRERF1, ZNF451, NSUN6, PARP10, SUGP2, WDFY2, SIRT1, ARHGEF9, HSPB1, NFIL3, TCIM, CEMIP2, NINL, HSD17B7

Column: pcbi.1010761.s009.xlsx-Endo_GEMs-V2589
Genes (27): TET2, CMIP, LTB, IREB2, PALM, CLN8, ZNF121, FES, TP53INP1, ANGPT2, GPATCH2L, MSH3, TRMT6, ZNF880, MDK, ZNF84, TMEM120A, RARRES2, DDX39B, BATF3, FLOT2, ZNF385A, ZNF587B, ZNF181, RBM22, TMF1, ZNF273

Column: pcbi.1010761.s009.xlsx-Endo_GEMs-V2590
Genes (27): VPS54, STK24, RFNG, NIBAN2, PANK2, CEP295, RUNDC1, LATS1, DGKH, FAM228B, NAA25, CLK4, ASB7, SFSWAP, TAB3, BPGM, POU2F2, LAT2, ADAM12, PPTC7, MED13L, TMEM62, TASOR, APOOL, MIOS, DENND1A, SF3A1

Column: pcbi.1010761.s009.xlsx-Endo_GEMs-V2591
Genes (24): RBMXL1, ZNF43, EGLN1, ASAH1, GON4L, SNN, KBTBD11, ZNF775, VPS18, NAAA, BBIP1, FSCN1, ZNF251, MTRFR, CREM, DSE, SNX30, PHACTR1, SOS1, WWP2, DHX40, TMEM204, USP11, TUBGCP5

Column: pcbi.1010761.s009.xlsx-Endo_GEMs-V2592
Genes (25): POM121C, COG5, RAD51D, DAGLB, CENPB, SLC25A53, GEMIN7, PGM2L1, STAT2, TTC13, ZNF316, NLK, MX1, RAPGEF6, LAPTM4A, PCDH17, HEXIM1, ZNF350, PCGF3, IRF7, SYTL3, ARID3B, TNRC6C, MTUS1, PSAP

Column: pcbi.1010761.s009.xlsx-Endo_GEMs-V2593
Genes (27): CERT1, FUT8, ANKRD27, SLC2A4RG, RHOT1, CSTB, ZNF592, LTBP4, SESTD1, USP47, MROH1, TOR1AIP2, SLC7A11, SMNDC1, ZRANB1, DGKQ, ZNF775, POGZ, ARRDC3, TMPRSS11B, WWTR1, UBE3D, THADA, POLM, MTUS1, MEMO1, IFITM3

Column: pcbi.1010761.s009.xlsx-Endo_GEMs-V2594
Genes (25): ARHGEF15, RPRD1B, ZNF738, LMO2, NFKBIB, ZCCHC8, KAT7, SYNC, RBM45, WRN, GNS, AGO4, FCHSD1, LRRC8C, PPP4R3B, ETV2, TMF1, ZNF394, GZMA, MBTPS1, ASGR1, NF1, KLF10, LAMA4, HSPB1

Column: pcbi.1010761.s009.xlsx-Endo_GEMs-V2595
Genes (27): LY6G5C, PYROXD1, TTC12, KLF2, KCNQ1, CCNL2, SLMAP, RNF130, KMT2D, TEP1, C12orf60, RALGDS, WWTR1, ZNF335, CTBP2, CLN8, PCED1A, ZNF429, USP10, RGS4, BTG2, USP53, GBP3, WDFY1, CREB1, KCTD2, CYRIA

Column: pcbi.1010761.s009.xlsx-Endo_GEMs-V2596
Genes (27): NXPE3, STRBP, NDOR1, CXCL8, LMO2, TXN, IKBKE, SLC43A2, BCL3, CHD3, TMOD2, AHR, ITGAM, METTL16, ZNF143, TBCD, AFF1, SOCS5, SIRT1, SGMS1, ZNF217, DCAF16, CPT1A, MTMR6, THAP2, WWC3, CD70

Column: pcbi.1010761.s009.xlsx-Endo_GEMs-V2597
Genes (26): KIF21A, MTF1, INHBA, MTMR9, RELL2, AMPD2, PODXL, ZNF266, PLAG1, GNB5, BRWD3, EIF4E3, PXK, GALNT7, ATF7IP2, DUS2, GALNT1, CD93, STARD9, SDR39U1, NEK7, OMA1, CRTC1, CYB5D2, STK32C, SPINK5

Column: pcbi.1010761.s009.xlsx-Endo_GEMs-V2598
Genes (25): PROSER1, DHX30, HSPBAP1, ZNF775, PRRX1, ANKDD1A, PPFIBP1, MXI1, TMEM106A, SULT1C4, NGLY1, ASTE1, GAK, MBTPS1, DDX39B, PDLIM1, HELZ, RAP2C, MMRN1, TOB1, HAS2, GPCPD1, CEP135, ZNF839, POGLUT1

Column: pcbi.1010761.s009.xlsx-Endo_GEMs-V2599
Genes (26): MTRFR, ALS2, STYX, METTL16, KDM3B, SPEN, TCIM, PPP1R14B, ABHD2, RNF4, SWAP70, TAOK1, CPSF2, LYN, ID1, ZBTB35, NXF1, CCND2, EPS15L1, NEDD1, ZNF689, SBNO1, BBS2, SDR39U1, CPPED1, EPAS1

Column: pcbi.1010761.s009.xlsx-Endo_GEMs-V2600
Genes (26): ATP1B3, GAB2, CNTNAP3B, CSGALNACT2, CASC3, TTC38, CLK4, NAPB, TFEB, CARS2, IL6ST, NR3C1, METTL22, PPM1K, MSH3, ZBP1, APBB3, RAD51D, FAM53C, NAGA, TMEM170A, SNX14, NLRC5, SCGB3A1, SNX10, GJA1

Column: pcbi.1010761.s009.xlsx-Endo_GEMs-V2601
Genes (27): ZNF487, ARMC2, PDLIM1, TRIM5, ADM, CCN1, SOX4, AP5B1, GBA2, VMAC, STK11, UBE2W, HOXB2, NUAK2, NR4A2, CEP192, TMUB2, USP10, MDC1, ZNF143, FOXJ3, CIC, H4C8, HEXD, SRBD1, SF3A2, ANKRD36C

Column: pcbi.1010761.s009.xlsx-Endo_GEMs-V2602
Genes (26): CCDC80, ESAM, TCHP, FASTKD5, ZNF414, KDM3A, R3HDM2, PHTF2, THAP2, MAGEH1, RAB3D, TLK1, EED, TFPI, CRADD, FASLG, KDM7A, MRTFB, WDR89, MRPL53, THBS2, PTPRE, BTBD9, ST6GALNAC3, LACTB, DGKH

Column: pcbi.1010761.s009.xlsx-Endo_GEMs-V2603
Genes (24): DAAM1, EPHA2, PAXBP1, CLDN15, GGA2, NGLY1, FABP5, PLEK, AGPAT3, EXOC2, TNFRSF10A, TTC33, HMGB2, TNS2, JHY, CERK, SHROOM1, BATF3, AGO3, CHST15, SMG5, IFIT5, TSPAN7, SMIM5

Column: pcbi.1010761.s009.xlsx-Endo_GEMs-V2604
Genes (27): MTERF2, ZNF395, DENND10, CCND1, RTP4, ATP6V0A1, HSPA1B, GPS2, CLEC11A, SNX9, SPRTN, SLCO2B1, CENPC, CUX1, TTBK2, PEX39, CRIP2, ARB2A, PKIG, NCOA2, ZNF671, NFATC2, MSI2, ZCCHC24, FEM1A, RABL2B, ITFG1

Column: pcbi.1010761.s009.xlsx-Endo_GEMs-V2605
Genes (25): MAP3K7CL, HMBOX1, MAPK14, RARRES2, ZNF83, SLC16A13, COQ7, PRKACA, TMEM273, DENND2C, LTBP4, SMCR8, SP4, RNF38, MLLT6, NRIP1, KHDC4, KDM2A, UBE4B, PNPLA2, USP47, RIMKLB, PTX3, S100A11, MSL2

Column: pcbi.1010761.s009.xlsx-Endo_GEMs-V2606
Genes (24): GALT, UBA1, ATF7IP, ZNF568, EEIG1, PGM2L1, ZSCAN26, BAMBI, KLHDC4, ZBTB25, NUDT16, ZNF236, MSI2, FHIP2B, GMEB1, RHCG, TMEM106B, TMEM260, TUBE1, KIAA1328, WWC3, RELCH, CCNK, TSC22D2

Column: pcbi.1010761.s009.xlsx-Endo_GEMs-V2607
Genes (26): TRAF3, STRN3, TOP3A, PYROXD1, CYB5D2, RNF170, KDM4C, EHMT1, COL4A2, LYRM9, SYNM, U2AF1, SLC17A5, ABL2, TNFSF10, PBX2, DUSP23, ZNF677, ZNF121, BEX3, CCNL2, RECQL, DCUN1D1, CXCR2, CCDC88A, ATXN1

Column: pcbi.1010761.s009.xlsx-Endo_GEMs-V2608
Genes (26): C2orf68, BBIP1, SEMA3A, EHMT1, MZF1, SOS1, MARCKSL1, FBXW8, AGAP4, NOD2, STRN3, TTC39B, TSPYL2, RIGI, GCLC, CLCN7, MYSM1, POLG2, SPTBN1, CTSO, ENPP4, AGA, SH3BGRL2, MED17, AKAP11, SESN2

Column: pcbi.1010761.s009.xlsx-Endo_GEMs-V2609
Genes (27): PDS5A, ARID2, GMIP, DDHD2, SLC25A20, ARB2A, TAB3, ADAMTS6, ATP2B1, CDADC1, TOP2B, CIMIP2B, CCDC32, TMEM255B, CAVIN2, FIG4, DYRK1B, TRAPPC2, ADPRH, SEC16A, CTSS, DNAJC13, NR2C2, ABCA5, ZNF592, PTPN12, PNPT1

Column: pcbi.1010761.s009.xlsx-Endo_GEMs-V2610
Genes (28): RNFT1, IGFBP6, SLC9A9, ZNF512, TTLL3, THBS1, SRCAP, ITGA1, ASF1A, CISH, TSC2, CDKAL1, C1GALT1, RIGI, CCNK, CORO7, SLC2A4RG, PRMT9, DNAH1, CEP295, IL9R, POLL, CTSL, ZNF480, SPATA13, ENC1, RESF1, ZSCAN5A

Column: pcbi.1010761.s009.xlsx-Endo_GEMs-V2611
Genes (27): RNF146, FBXW4, ARHGAP26, SYNE3, CABIN1, PHF6, PCID2, CXCL16, FRMD4B, CLN8, TSPAN7, GCNT1, MADD, APOLD1, ING3, SPAST, TFF3, SPATA33, SOD2, DUSP5, ANXA1, RCAN1, NRGN, HIF1AN, BBC3, ARSD, ZNF646

Column: pcbi.1010761.s009.xlsx-Endo_GEMs-V2612
Genes (25): STX1A, CXCL16, CPQ, NTNG2, PCDH17, SPATA6, FMO5, ATG16L1, THBD, ASAH1, HAL, HYAL2, FBRSL1, STAG1, SPOPL, ICA1, ADCY4, NOTCH2, INPP5K, SPRY1, VIM, PLIN2, UFL1, PLXNB2, RNASE6

Column: pcbi.1010761.s009.xlsx-Endo_GEMs-V2613
Genes (28): RBM27, FABP5, AGK, SLC8B1, ZSWIM9, NADSYN1, PDK4, RANGRF, C2CD4B, CAPN15, VPS13A, MYO6, H6PD, KAT6A, ZNF652, PLVAP, CPSF2, PPIC, CTBP1, SRF, ST6GAL1, BTN3A1, SP1, DDX60, MTHFR, RGS16, PTBP2, SLC26A11

Column: pcbi.1010761.s009.xlsx-Endo_GEMs-V2614
Genes (29): CENPC, CTSC, USP12, BICD1, BCL2L1, FHIT, HECA, CEP57, PIK3C2B, LGALS7B, ABHD17A, F8, SLC40A1, ERCC6L2, TCAF2, DENND4B, SLC30A1, CXCL2, MEOX1, CHORDC1, RAB31, FYRD1, DNAJB1, STXBP6, CCNYL1, TNFSF12, HSDL1, SMCO4, APBB1

Column: pcbi.1010761.s009.xlsx-Endo_GEMs-V2615
Genes (26): ACSF3, KANK3, POC5, HEXD, PARP12, TLNRD1, EPS15L1, CEP295, KLHL28, SLF1, SNAI1, ZNF552, PLEKHG2, EGFL7, ETFDH, ANKS3, MED13, CACNA2D4, ADAMTS9, TAOK1, TRAPPC8, GMEB2, ATXN7, PDPN, ZNF526, ZNF624

Column: pcbi.1010761.s009.xlsx-Endo_GEMs-V2616
Genes (27): MDM4, XRRA1, ZNF77, MYL11, DDX10, SMARCC2, SPRR2G, RESF1, JADE1, EXOC6, ZXDC, SERTAD2, TSPAN13, CCDC71L, GPC3, MT1E, DHX58, PRDX1, DUSP6, OBI1, KIAA0930, VPS36, TARS3, ZNF577, POC5, NPLOC4, NEK9

Column: pcbi.1010761.s009.xlsx-Endo_GEMs-V2617
Genes (25): MGP, RASGRP3, DYSF, ARHGEF40, MLLT3, MYADM, PPP2R5A, AP1G2, LMO2, INPP4A, BLTP3A, SRBD1, NUAK2, USP25, CEBPB, PPM1K, TCOF1, ARHGAP19, ICE2, LRRC28, RSAD2, NISCH, NADK, AGL, GK5

Column: pcbi.1010761.s009.xlsx-Endo_GEMs-V2618
Genes (29): RAMP2, S100A11, RAB11FIP2, CCN1, AMIGO2, THAP12, PURA, TMEM131L, C21orf91, RAMP3, ENTPD4, HSPB1, HTRA1, SLC26A2, ZNF569, IL24, TM4SF1, RFTN1, CLEC4A, ZNF74, RIMKLB, IRF7, VEZF1, SF3A2, SFN, SS18L1, RANBP10, EMSY, MMP3

Column: pcbi.1010761.s009.xlsx-Endo_GEMs-V2619
Genes (27): PIK3CA, IRF2BP2, AKR1C3, PRCP, SLC60A2, PLEKHO2, ARAP3, EVI5L, TRIM35, JMY, BCL3, TCF7L2, ZCCHC3, LGALS3, RC3H2, ZNF254, SEC24C, TRIM14, ANKRD27, ARHGEF7, SRCAP, ATF7IP, CEP250, VPS50, TRIB2, GBP5, ZBTB7B

Column: pcbi.1010761.s009.xlsx-Endo_GEMs-V2620
Genes (25): KLF16, AMZ1, MTMR9, BATF3, ZEB1, UQCC5, HEXIM1, GCH1, ZNF875, ZNF652, RAI14, NPLOC4, GNPAT, ZBTB37, TUBGCP5, RREB1, TRMO, GLMN, CNOT4, SAMTOR, QPCT, RPS6KC1, CSRP2, ABCB7, WDR11

Column: pcbi.1010761.s009.xlsx-Endo_GEMs-V2621
Genes (28): NAIF1, TRIM23, NBR1, SLC35A3, RMDN2, FYRD1, SULT1A3, PPP1R14B, DGKE, TYMS, LHFPL6, OPA1, MMRN2, SAMD10, OBI1, ANKRD17, DIRAS3, SORBS2, OSBPL5, CDKN2C, NECTIN2, SENP5, PIK3R3, KPNA5, P2RY8, SFRP1, MEX3C, DDX10

Column: pcbi.1010761.s009.xlsx-Endo_GEMs-V2622
Genes (28): SLC27A3, ZNF92, SETX, FBLN1, TMPRSS11E, CXCL10, ARAP1, ELF4, ZNF430, PROB1, CPVL, TMX3, GAS7, KIAA1143, SMAGP, PDK1, SC5D, ARID1B, ZSCAN9, MAPK8IP3, FRS3, EPAS1, RRM2B, ABTB3, MAN2B2, CDK13, CXCL1, RGS16

Column: pcbi.1010761.s009.xlsx-Endo_GEMs-V2623
Genes (27): ZNF830, ALG6, RNF168, ECE1, ALDOC, BANP, FCRLB, PNPLA8, HERC4, ARID3A, CCNT2, RGP1, SLC16A7, PCGF3, SCAPER, MLLT3, ANTXR2, ZCCHC7, XPO7, AFF1, NBPF12, SPIDR, RNF38, ZNF76, ARMH3, OPA1, CNN3

Column: pcbi.1010761.s009.xlsx-Endo_GEMs-V2624
Genes (26): RIC1, EFHC1, DEFB1, RGPD5, OXSR1, PMP22, POLR2A, ZNF507, ZNF518B, BRD9, AP1G1, CUL5, FLT4, R3HDM2, ANKAR, MCM7, GM2A, GDPGP1, HTRA3, PPIC, MRTFB, TRIM11, FGF4, PNPLA8, MTUS1, AQP1

Column: pcbi.1010761.s009.xlsx-Endo_GEMs-V2625
Genes (27): KCNK6, POLR3A, COX7A1, WDR83, P4HA1, CKLF, RCOR1, VPS39, SMG5, SNAI1, ZNF354B, ZNF761, RAPGEF2, LEF1, TPCN2, GBP1, ADPRM, OSBPL7, KLF2, TSPAN7, TFPI, SETBP1, GATA2, SERTAD3, LDLRAD4, ESR2, DNASE1L3

Column: pcbi.1010761.s009.xlsx-Endo_GEMs-V2626
Genes (24): CALHM6, C20orf204, GADD45G, TP53I11, CTTN, KLHL8, SEC24D, XRCC4, NGLY1, STX12, CAPN7, GARRE1, PHLPP2, CXCL16, ZNF740, HERC2, STMN3, EID2B, IL33R, CCPG1, IDO1, RUFY2, MAML3, TFRC

Column: pcbi.1010761.s009.xlsx-Endo_GEMs-V2627
Genes (28): PHACTR4, STAT5A, LIG4, CUL9, SLC46A3, GSTM3, ARHGAP18, CCND1, CASP2, RNF24, SHPRH, COMP, ZNF687, SPRR3, S1PR1, POLI, THAP5, ZBTB1, ZNF217, VIRMA, MACIR, YY2, FBXO9, RPS6KA5, NPEPL1, CXXC1, IGF1, TIPE1

Column: pcbi.1010761.s009.xlsx-Endo_GEMs-V2628
Genes (27): LIMS2, CYB5D2, RASA4, WASHC2C, TNFRSF12A, ZBED6, INTS3, FBXO42, KDM6B, SHROOM1, ZBTB33, CRYAB, JAK2, ZNF583, PKN2, TBC1D15, CCL20, VIPR1, ATP6V0A1, S100A6, ADAMTS10, RHOBTB3, TPM1, MITF, ZNF700, THUMPD1, CSF3

Column: pcbi.1010761.s009.xlsx-Endo_GEMs-V2629
Genes (26): TCF7L2, SPTY2D1, HAL, GOLPH3, AASDH, RNF14, PPM1F, ZNRF1, GPR146, HIRA, WDR82, EPS15L1, APP, SOCS5, TNF, DIDO1, BRWD3, NDRG2, ATP1B3, ZNF274, AKAP12, ZSWIM8, RAB4B, ATP6V1E2, CLASP2, USP24

Column: pcbi.1010761.s009.xlsx-Endo_GEMs-V2630
Genes (27): CHM, ENDOV, HES1, TOP3B, PTCD3, WASHC4, MAP4K5, NEDD9, PARP6, MORC3, MCRIP2, CCDC88A, SERAC1, DUSP28, TCHP, POU3F1, FHIP1B, BEX5, SBNO2, PLBD1, TGFBI, SPTBN1, NR2C1, ERRFI1, TP53I11, TM4SF1, RBM22

Column: pcbi.1010761.s009.xlsx-Endo_GEMs-V2631
Genes (25): CHSY1, ZNF480, IRAK1, CEP120, IKZF5, MIDN, ACKR1, MED17, SOX17, DDI2, ERMP1, MPZ, ARIH1, SIRPA, DYNLT2, NOL12, VWA5A, NOL9, GSAP, BAG3, IFFO1, C21orf91, EEIG2, EPHX2, ARHGEF2

Column: pcbi.1010761.s009.xlsx-Endo_GEMs-V2632
Genes (27): ZNF879, AP1M1, WDR59, PTAR1, TRIM4, TC2N, TMCO6, SLC25A26, SLPI, GJA1, BLVRB, CENPL, GATAD2A, TOR4A, ZNF692, NRG1, CBX7, SH2B3, ITGA5, ZFP91, USP47, SLC18B1, TAB3, HAS2, ASNS, TXNDC16, FOXJ3

Column: pcbi.1010761.s009.xlsx-Endo_GEMs-V2633
Genes (26): LRRC14, RBM41, MEI1, ZNF688, NDRG1, TNPO3, MNT, MPRIP, KLC1, RAB29, GPCPD1, GPAT4, RSKR, AGPAT3, ZXDA, ARK2N, HELZ2, AGFG2, SPATA20, WAPL, FAM13A, IFRD1, SNX13, ZNF248, TRAF1, GNB5

Column: pcbi.1010761.s009.xlsx-Endo_GEMs-V2634
Genes (25): ARHGAP18, ROBO4, YBX3, NABP1, SZT2, KDR, LYL1, CBFA2T2, ATG2A, C1S, TSHZ3, CFAP410, USP22, FGF7, PABIR2, TBC1D4, TMEM91, HGS, LIMD1, F13A1, ATXN1L, LIN37, ADAMTS10, CXXC5, DYNLL2

Column: pcbi.1010761.s009.xlsx-Endo_GEMs-V2635
Genes (24): ABHD15, SELENOO, URI1, SPATA20, FBXO21, EXOG, KCNMB3, SERPINB2, AP2B1, ZNF688, SELL, GPR162, MORC3, MRI1, PRR14L, MAST4, TUBA1C, MROH1, UBA1, ANO9, TINAGL1, CAMK2D, IL33, SULT1A3

Column: pcbi.1010761.s009.xlsx-Endo_GEMs-V2636
Genes (27): ALG12, DMKN, KLF7, CRLF3, THBD, KIAA0930, DEPDC5, CTBP2, GPR137B, TSPAN4, KLHL21, ATG16L2, TRIP12, XPC, SERPINB7, RNF168, COA6, RPL23A, EPC2, LAMC2, PRPF3, TMEM192, RAB24, SEC23IP, ZFP91, XIAP, CHN1

Column: pcbi.1010761.s009.xlsx-Endo_GEMs-V2637
Genes (29): TIA1, HAUS3, WHAMM, TAF6L, LAPTM4A, ARHGAP29, APBB1, CPEB3, TIMP1, TRIM14, BACE2, ATXN7L1, ATP1B1, PLAG1, B3GNT5, GSR, ZNF230, HES1, DCP1B, ITPKB, RPS6KA4, MAP1LC3A, TUBGCP2, PALM, KIF13B, PIK3R3, DENND11, H1-2, TNFSF12

Column: pcbi.1010761.s009.xlsx-Endo_GEMs-V2638
Genes (27): PHLDA1, COX7A1, THAP2, TMEM168, ZNF708, HSPA1A, RNFT1, GABPB2, ZNF37A, RAB11FIP2, RIGI, BROX, ARL8B, SPATA13, DUSP10, ATXN1L, EGFL6, FAM193A, AP1S2, PCSK5, ZNF318, CLEC14A, BRD1, LARP4B, HOXB4, SPOP, YJU2B

Column: pcbi.1010761.s009.xlsx-Endo_GEMs-V2639
Genes (28): LRRC37B, ADGRF5, C12orf42, ATP10D, MIDN, ARNT, PRDX1, ZCCHC3, HNRNPUL2, ZNF169, VPS13A, FLT4, IFI6, RNF41, CDK1, CARS2, C11orf71, SOCS7, ZMIZ1, RBM45, ZBTB44, KCNQ1, RAD51B, KIAA1143, HOXD8, UNKL, D2HGDH, SMIM8

Column: pcbi.1010761.s009.xlsx-Endo_GEMs-V2640
Genes (26): RBSN, DYRK2, ZFP90, ACTN1, RLF, CDC42EP4, RCAN2, CLOCK, SMNDC1, ZNF701, HDIP1, C9orf72, CTTN, PRPF39, MNT, MEF2D, CLCN7, SLC30A7, OAS3, ADNP2, DTX3L, ZNF516, CNBD2, WDR44, CKAP2, SERPINB9

Column: pcbi.1010761.s009.xlsx-Endo_GEMs-V2641
Genes (28): LEMD3, ZNF451, CENPW, DDX19A, MGST2, SNCA, AGL, LRRC27, FAM110A, CDKN1C, FOXJ3, NACA2, ZNF160, FGF4, AEBP1, SIRPA, MCTP1, NACC2, STYX, PYGO2, ZNF845, S100A13, PTPN12, RNF19B, TMEM106A, S100A16, KPNA2, MAP2K6

Column: pcbi.1010761.s009.xlsx-Endo_GEMs-V2642
Genes (28): FBXW7, TIMP2, BIRC3, ATAD2B, ZNF799, IQCB1, STRIP1, DUSP6, CTSG, C19orf33, MYD88, SLC6A6, CDKN3, POLD4, RAB39B, TRIM41, S100A13, VIM, MACIR, PI4KB, TTC21B, ASXL2, PXN, ADGRG1, ENTPD4, APAF1, PIGM, STC1

Column: pcbi.1010761.s009.xlsx-Endo_GEMs-V2643
Genes (26): CRCT1, RPAP2, POFUT4, FHIP1B, APOL2, PLCG1, DGKA, NRAS, FAR1, MIDEAS, KIF3A, ARL8A, METRNL, XAB2, CLEC14A, N4BP1, IGF2, HOPX, SAMD9L, NBL1, FN1, CDADC1, IFT38, KDM1B, PLAT, CHORDC1

Column: pcbi.1010761.s009.xlsx-Endo_GEMs-V2644
Genes (28): OSBPL11, SKIC3, LENG1, LIG4, EMP1, SAMTOR, MAU2, GATA2, ARID1A, PRKCE, ARL17A, HEXD, RFTN1, RIC1, ATXN3, OGG1, PRDX1, AMT, GOLGA8A, ERCC6L2, PHAF1, VIM, TSPYL2, TMEM91, BICD1, SESN1, APP, ZBTB25

Column: pcbi.1010761.s009.xlsx-Endo_GEMs-V2645
Genes (27): TIMP1, THAP12, SETD4, ANKRD27, NOMO1, MEPCE, METAP1D, LIPA, VPS41, SLC16A4, UQCC5, MARF1, TSPYL4, FAM53C, PPP1R35, CAVIN1, FBRS, ZNF770, ZNF354B, ZNF529, ZNF550, RABGAP1, PTPRE, IGFBP7, KRT19, MYSM1, TTC21A

Column: pcbi.1010761.s009.xlsx-Endo_GEMs-V2646
Genes (27): ENTPD4, CRYZL1, CD59, SCG5, REC8, SWT1, SMAD9, POLI, FAM53C, HMG20A, PTPN9, PITPNM1, AGAP4, C12orf75, PPIC, SCPEP1, CLOCK, PRKAR2A, PATL1, PLAUR, RIPK2, SOD2, ZNF414, SECISBP2L, FXYD6, SPTY2D1, VIM

Column: pcbi.1010761.s009.xlsx-Endo_GEMs-V2647
Genes (28): PLAUR, ZNF544, AUTS2, SLC7A6OS, MARK2, CRLF3, GZMB, TAF1, USP10, ZSCAN9, ARHGAP29, FRMD4B, PYROXD2, HERC6, ZDHHC6, CARS2, TK2, TNFRSF25, LRRC37A2, CTHRC1, C12orf76, FAR2, KLHL36, ZNF585A, ADIRF, ADGRL4, ZSCAN16, CEP78

Column: pcbi.1010761.s009.xlsx-Endo_GEMs-V2648
Genes (24): CXADR, IL11, RBKS, KLHL8, SEC24D, CREB3L2, ZBTB16, CLDN5, ATOSA, MDM4, KCTD20, PPIF, EGFL7, LPCAT2, TMPRSS11B, IER3, CIC, CHD7, ITPR2, A2M, KBTBD3, KLF11, NUP214, CD59

Column: pcbi.1010761.s009.xlsx-Endo_GEMs-V2649
Genes (29): CCDC142, FOSL2, RASSF4, RFLNB, FCHO1, ZNF37A, MRGPRF, CHORDC1, SLC9A8, MCOLN2, SLCO3A1, NHERF2, EBF1, LRRC15, PRKX, ST8SIA4, DENND6A, PATJ, ARHGEF9, HOXB2, LYVE1, ZNF7, RPAP1, NEIL2, ARID4A, TSC1, ZNF766, ZNF761, ELP2

Column: pcbi.1010761.s009.xlsx-Endo_GEMs-V2650
Genes (24): SWAP70, JUNB, NIN, IKBKB, MROH8, SMAD9, ZBTB4, GCC1, RPS3, IL1RAP, POLG, ZC3H7A, EBF1, PGGHG, SETD1A, POLR2A, DST, TP53INP1, SAMD1, SIRAL2, IVNS1ABP, ARHGEF6, OSBPL5, TCAF2

Column: pcbi.1010761.s009.xlsx-Endo_GEMs-V2651
Genes (25): KLHL18, WHAMM, STAT5B, DOT1L, DIP2B, DCP2, MIS18BP1, IRAK3, SH2D3C, B3GNT5, RAB1B, MAN2C1, SERTAD2, ELN, SETD4, C2CD4B, ZC2HC1C, PIGN, SAMD8, MIDEAS, RUBCN, PYROXD2, UACA, HES1, VPS45

Column: pcbi.1010761.s009.xlsx-Endo_GEMs-V2652
Genes (27): TNFSF10, STARD3, PDPN, EIF5A2, SRGAP2B, ZXDA, BEX3, RNF6, ZNF546, ZNF641, NR4A2, BAG3, KDR, RABEP2, ZNF287, RPS6KC1, HNRNPLL, MSMB, ZNF736, HYCC1, CLSTN3, BMP2K, NBAS, CCL21, ZBTB20, YBEY, ARSA

Column: pcbi.1010761.s009.xlsx-Endo_GEMs-V2653
Genes (25): CENPT, PHLDA1, INTS4, ALDH2, SERP2, HHAT, NOL12, DMTF1, FCHSD2, SGTB, SYNE2, MID1IP1, CRKL, LYRM7, LYVE1, TMEM131, RNF138, RNF220, SENP1, IRF2BPL, HVCN1, CFL2, C1QB, CDAN1, CAMK2G

Column: pcbi.1010761.s009.xlsx-Endo_GEMs-V2654
Genes (26): C5orf63, ZKSCAN1, ADAM15, GNG7, GK, TIMP2, GABARAP, KCNMB3, RNPC3, BCL2L1, ADRB2, PTX3, COA6, FANK1, CENPC, HMGCS1, MTHFR, HGSNAT, RALGAPA1, SLC43A2, ZNF652, AGO1, PLEKHO2, CRABP2, RHOBTB3, RELN

Column: pcbi.1010761.s009.xlsx-Endo_GEMs-V2655
Genes (28): FOXJ2, DNAJC5, MRPS31, TOP3B, SCN3B, ADNP2, COX7A1, LRRC8D, SGK3, EPM2AIP1, WDR54, MEI1, NUAK1, CPAMD8, LHFPL6, DENND5A, CRTC2, VHL, CHST2, WDR7, ZNF675, EPC2, ZNF529, TMEM135, TET2, TBL1X, TIPE1, IQSEC1

Column: pcbi.1010761.s009.xlsx-Endo_GEMs-V2656
Genes (27): GSPT2, EME2, TMEM168, TMF1, AHNAK2, CBFA2T3, TRIP12, WRN, CREBZF, TRMT6, DSE, MIIP, CARS2, APOOL, RBM26, FOXN2, ABCA2, SNX18, NSUN3, BMPR2, PXK, DCLRE1C, RPS6KC1, THSD1, SFRP2, GTF3C1, SP1

Column: pcbi.1010761.s009.xlsx-Endo_GEMs-V2657
Genes (22): RNF130, NAMPT, GATAD2B, ZNF592, ZNF747, STRN, ANGPT2, SUN1, HECA, PBXIP1, ELP2, PCDH17, STC1, SECTM1, TSPAN2, MAP3K7CL, ZNF284, RANBP10, ZNF525, IGFBP4, ZNF595, GON4L

Column: pcbi.1010761.s009.xlsx-Endo_GEMs-V2658
Genes (25): SNCA, MARF1, OCEL1, HIP1R, KIF20B, FBXO34, COL5A1, NOTCH3, LDLRAD4, ZNF726, LDB2, OSTM1, SPHK2, APCDD1, HECTD4, SNED1, GPS2, RNF6, TUBB2A, ADAMTS4, G2E3, EXOC3, RAMP2, EFR3A, AXIN1

Column: pcbi.1010761.s009.xlsx-Endo_GEMs-V2659
Genes (26): GTF2IRD2, UFL1, AKNA, CFAP410, ACSS2, RELT, RALGAPA2, TRAK2, SLC16A4, TUBA1A, NFKBIB, FKBP4, IRGQ, SMPDL3A, IFI27, PARP16, ALPK1, TAMALIN, DCLRE1C, ZNF230, MTFP1, CXCL11, MPHOSPH9, POMT1, DYRK2, CHN1

Column: pcbi.1010761.s009.xlsx-Endo_GEMs-V2660
Genes (27): SPIN2B, SERPINE1, IFIT5, SLC35A3, ATP1B1, RAB24, IL4R, LRP2BP, ZBTB35, ARRB1, SCN1B, TAB2, MALL, PRPF3, GABRP, NR2F2, HIP1R, KDM7A, UBE2Q1, ZBTB37, DDX10, IFI44, C1S, ITM2A, TAPBPL, FAM76A, ITPRID2

Column: pcbi.1010761.s009.xlsx-Endo_GEMs-V2661
Genes (29): ACKR1, AP5Z1, DCAF15, CUTC, CLDN7, CRTC1, DNASE1, MMD, ALPL, DHX8, TGFBI, ARSB, EPAS1, TGFBRAP1, PPP1R3B, COL18A1, SEL1L, CSGALNACT2, C11orf96, ZNF254, ELP2, TVP23C, ZEB1, LDLR, PALM, NADSYN1, STIM1, ARRB1, PXK

Column: pcbi.1010761.s009.xlsx-Endo_GEMs-V2662
Genes (27): ERCC6L2, DYNLL2, TNFSF4, CES2, LYVE1, FHIP1B, JAK3, KIF13B, CGRRF1, SPARCL1, STRIP1, BLTP2, ZNF516, ZNF439, SENP1, ATP13A3, MORC3, POGLUT1, PFKFB3, ANKRA2, FRMD4A, MTUS1, SELENOM, AOPEP, RHOJ, CAPN7, LATS1

Column: pcbi.1010761.s009.xlsx-Endo_GEMs-V2663
Genes (28): ID1, ZNF84, PUM1, SUGP2, TBCD, ITCH, TRIP12, PRXL2A, THY1, LENG8, TLE1, CCNT2, USP51, XPO1, LPAR2, PIK3CB, ATF7IP, MRI1, SNX27, EIF5AL1, SLC35E3, MFAP5, BLVRB, ADRB2, PPP6R3, MIB1, DRC8, S100A6

Column: pcbi.1010761.s009.xlsx-Endo_GEMs-V2664
Genes (24): GSN, TSC2, YJU2B, SLC2A1, WDR59, TRMT10C, SETDB1, RANGRF, PDGFD, ZNF677, PLCXD1, HPS3, POFUT2, RHBDD1, TNFSF13B, C9orf72, CCDC88B, TP53INP1, PWWP2A, TTC7A, TMEM106A, CHUK, SETBP1, RNF157

Column: pcbi.1010761.s009.xlsx-Endo_GEMs-V2665
Genes (26): ARNT, PRKCH, DEPDC5, UVSSA, RCSD1, TSLIG2, SLC8A1, POLG2, CTHRC1, ANKRD49, RHOBTB3, NFX1, PELI2, TOPORS, UPF3B, IL23A, ZNF77, ANKMY1, CUL9, TCEAL9, KLF9, MLLT11, KIAA0232, KLF2, SPAG9, ANGPTL4

Column: pcbi.1010761.s009.xlsx-Endo_GEMs-V2666
Genes (27): QRICH1, ATF1, ZNF701, IP6K1, DCN, PTCRA, GTPBP2, RASGRP3, ZBTB26, TENT4A, TMEM255B, MMP1, PSME4, UBE2V1, NXPE3, DIPK2A, UQCC5, ADNP, ZNF251, CD59, NAF1, FBXO42, TASOR, OSGEPL1, REL, ALDH3A1, SLC9A9

Column: pcbi.1010761.s009.xlsx-Endo_GEMs-V2667
Genes (26): WDR27, DENND10, SPATA6, NHERF2, UBE2S, EVI5, NBL1, JOSD1, TSPAN4, RAMP2, CCDC97, COL10A1, CKAP2, CD81, OCEL1, SERAC1, CPM, GTPBP1, TNFRSF21, ICAM1, RALGDS, MIS18BP1, PGAP1, RBM34, APOBEC3G, NLRC3

Column: pcbi.1010761.s009.xlsx-Endo_GEMs-V2668
Genes (27): RNF216, ZCCHC10, CERT1, TK1, PHF2, MBD5, AEBP1, ATXN1L, APBA2, CAPRIN2, UBE3D, KPNA2, PEX6, FBXL5, STAT2, CTSW, FBXW7, MMP3, TLR1, SOD2, IGHMBP2, DNAJC10, MEPCE, CTC1, FGD4, SRGAP2B, FKBP15

Column: pcbi.1010761.s009.xlsx-Endo_GEMs-V2669
Genes (24): PTMA, ZNF362, PLAUR, EDRF1, VPS36, MARCKS, CTTN, PPFIBP1, RAB3D, NNMT, ZBTB26, CEP57, RNF141, CDYL2, ARID1B, RBM12, MAP4K4, PLTP, USF1, PLEKHM1, ARAP1, CENATAC, ASS1, SSBP3

Column: pcbi.1010761.s009.xlsx-Endo_GEMs-V2670
Genes (28): HERC3, CD163, BTAF1, EPS8L1, VHL, ALKBH6, CMTM4, NUP43, PHTF1, NFATC1, CFAP20, FCHSD1, USP7, THEM4, NQO1, ATP13A2, S100A4, SAMD8, PM20D2, CEP350, ZC3H18, RAB3GAP1, SBF2, ACADSB, ZNF304, TNRC6C, UBE4B, AGAP6

Column: pcbi.1010761.s009.xlsx-Endo_GEMs-V2671
Genes (28): SP4, KRI1, ANKRD28, WDFY1, SIPA1L3, SLF1, ANKS3, PREPL, ARIH2, GPRC5A, TCF7, MGP, RAD17, SVIL, XIAP, CRADD, NFIL3, FAM110D, NUDT7, TAOK2, AFAP1L2, R3HDM2, FYCO1, FCGR2A, NT5C2, LRRC75A, MYC, STIM1

Column: pcbi.1010761.s009.xlsx-Endo_GEMs-V2672
Genes (27): STAM2, NICN1, FKBP11, CYGB, FILIP1, CAPG, SLX4, DNAAF2, PKN2, CBLL1, TOR1AIP1, RHOQ, SLC35A3, NAP1L3, ST6GALNAC6, CAMKK2, CRTC3, CLEC14A, PATL1, SPARCL1, IGFBP4, AZI2, EGR3, HDDC3, VSIG1, ARAP1, KDM5C

Column: pcbi.1010761.s009.xlsx-Endo_GEMs-V2673
Genes (26): ABCG1, SSBP2, PRMT9, C1orf174, TLE1, RHBDF2, UBR3, SCO2, MTM1, TEPSIN, PPOX, SGF29, MLKL, CWC25, CCDC170, CHN1, MYL9, TASOR, CUL3, UBE2Q1, PDE4D, TCP11L2, KLF16, STAM, SLC24A1, DENND1B
